Paper: PMC7679947
Source: Rummagene, which extracts columns of genes from supplementary tables. Genes are given as human symbols even where the study used another organism, and not in the table's order.

Column: v1.xml-TABLE_1-Gene
Genes (38): AHI1, ARL13B, ARL3, ARMC9, B9D1, B9D2, C2CD3, CC2D2A, CEP104, CEP120, CEP290, CEP41, CPLANE1, CSPP1, FAM149B1, HYLS1, IFT172, INPP5E, KATNIP, KIAA0586, KIAA0753, KIF7, MKS1, NPHP1, OFD1, PDE6D, PIBF1, RPGRIP1L, SUFU, TCTN1, TCTN2, TCTN3, TMEM107, TMEM138, TMEM216, TMEM231, TMEM237, TMEM67
